Gene lists read by software from the paper's tables and supplementary files (Rummagene). Names were converted to human gene symbols, whatever the organism studied; row order is not kept.

Genes (11): CD36, CUBN, ELF1, FABP1, IL18, IL1B, LRP2, SLC27A1, SLC27A2, SLC27A4, TGFB1
Column: 2349928.f1.docx-0-Gene_symbol

Paper: PMC12520818
